Source: Rummagene, which extracts columns of genes from supplementary tables. Genes are given as human symbols even where the study used another organism, and not in the table's order.

Genes (10): CLEC1B, FIGN, FNDC1, GSTT4, MAP3K7, MYBBP1A, PDCL3, PIK3CD, SBF2, ZNF345
Column: v1.xml-Table_5-Gene_regiona

Paper: PMC2627511
